Source: Rummagene, which extracts columns of genes from supplementary tables. Genes are given as human symbols even where the study used another organism, and not in the table's order.

Genes (7): CD24, CD48, CR2, CX3CR1, CD5, CD19, NT5E
Column: fimmu-05-00011.nxml--Phenotype

Paper: PMC3897876
